Paper: PMC7072325
Source: Rummagene, which extracts columns of genes from supplementary tables. Genes are given as human symbols even where the study used another organism, and not in the table's order.

Column: biomolecules-10-00257.nxml--Protein
Caption: results are compared with previously reported data from studies of different renal pathologies in **Table 3**  Lists of elevated serum proteins from MRM data analysis compared to the previously reported resultsAPOA4177 CKD patients6220 participants of general populationAPOE109 HD patients90 CKD patients301 HD patients7 CKD patientsAPOA150 patients with CKD and 198 patients on HD therapy76 patients who received initial insertion of PDIGSF22HSP90B2AAT63 patients with primary membranous nephropathy103 HD patientsVIL13 renal transplant recipientsAntigen KI-67CFHC4A90 patients with CKDC4BPAC1RC1SC1QCC3C5C8AC8BC8GС953 patients with different nephropathyMBL2CUL5PKCECCDC43CDC171CAPRI
Genes (22): C4BPA, C1R, C8B, C8A, MBL2, C8G, PRKCE, RASA4, APOA1, APOE, C1QC, IGSF22, SERPINA1, C5, CUL5, APOA4, VIL1, C1S, C3, CCDC43, C4A, CFH
